Paper: PMC8142473
Source: Rummagene, which extracts columns of genes from supplementary tables. Genes are given as human symbols even where the study used another organism, and not in the table's order.

Column: 12884_2021_Article_3834.nxml--Gene_name
Caption: was used for RNA isolation. Total cellular RNA was isolated using the ExtraZol Tri-reagent (EM30–**2**)  Sequence of primers used for Q-RT-PCR analysisBCL2LHRFSHRAMHAMHR2CYP19A1CASP3CASP8BAXHPRT1
Genes (9): CYP19A1, AMHR2, BAX, HPRT1, BCL2, CASP3, AMH, CASP8, FSHR
